Gene lists read by software from the paper's tables and supplementary files (Rummagene). Names were converted to human gene symbols, whatever the organism studied; row order is not kept.

Genes (56): ARNT, ATF2, ATF7, BATF, BCL11A, BCL3, CBFB, CREB1, CREM, CTCF, DPF2, E2F8, EBF1, EED, FOXM1, GTF2F1, HCFC1, IKZF1, IKZF2, IRF4, JUNB, MED1, MEF2A, MEF2B, MLLT1, MTA2, MTA3, NBN, NFATC1, NFATC3, NFIC, NIPBL, PML, RAD21, RAD51, RELA, RELB, RUNX3, SKIL, SMARCA5, SMC1A, SPI1, SRF, TAF1, TARDBP, TBX21, TRIM22, USF2, YY1, ZBED1, ZBTB2, ZBTB40, ZFP36, ZNF143, ZNF207, ZNF687
Column: 41467_2022_34276_MOESM7_ESM.xlsx-GM12878-Unnamed_0
Caption: 162 transcription factors (TFs) at Hi-TrAC loop anchors in GM12878 and 360 TFs in K**5**  Supplementary Data 5

Genes (129): AFF1, ARID1B, ARID3A, ARNT, ATF3, ATF4, ATF7, BHLHE40, BRD4, BRD9, CBFA2T3, CBX1, CBX3, CC2D1A, CEBPB, CEBPD, CHD2, CREB1, CREB3L1, CREM, CTBP1, CTCF, CTCFL, DPF2, E2F1, E2F4, E2F6, E2F8, E4F1, ELF1, EMSY, EP300, EP400, ERG, ESRRA, ETS1, FOSL1, FOXK2, GABPB1, GATA2, GFI1B, GMEB1, HCFC1, HDAC8, HDGF, HMBOX1, HNRNPLL, ILF3, IRF1, IRF2, JUN, JUNB, JUND, KDM4B, KDM5B, KLF13, KLF16, L3MBTL2, LEF1, MAX, MAZ, MBD2, MEIS2, MLLT1, MNT, MTA1, MTA2, MTA3, MYC, NBN, NCOA1, NCOR1, NEUROD1, NFE2, NFE2L2, NFIC, NFRKB, NFYA, NONO, NR2F1, NR2F2, NR2F6, NR3C1, NRF1, PBX2, PHF8, PKNOX1, PML, PRDM10, RAD21, RB1, RBBP5, RBM39, REST, SIN3A, SKIL, SMAD1, SMAD5, SMARCA4, SMARCA5, SMARCE1, SMC3, SOX6, SPI1, TAF1, TAL1, TBL1XR1, TBP, TCF12, TEAD4, THAP1, TRIM24, TRIM28, UBTF, USF1, VEZF1, XRCC5, YY1, ZBTB2, ZBTB40, ZEB2, ZFX, ZKSCAN1, ZMIZ1, ZNF143, ZNF24, ZNF384, ZNF592, ZNF639
Column: 41467_2022_34276_MOESM7_ESM.xlsx-K562-Unnamed_0
Caption: 162 transcription factors (TFs) at Hi-TrAC loop anchors in GM12878 and 360 TFs in K**5**  Supplementary Data 5

Genes (15): ATF2, CTCF, HCFC1, IKZF1, JUNB, MED1, MLLT1, NBN, NFIC, NIPBL, RAD21, SMC1A, ZBTB2, ZNF143, ZNF687
Column: 41467_2022_34276_MOESM15_ESM.xlsx-Fig_3a-GM12878-Unnamed_0

Genes (15): CTCF, CTCFL, HCFC1, HDGF, MAZ, RAD21, RB1, REST, SIN3A, SMC3, THAP1, XRCC5, ZNF143, ZNF384, ZNF592
Column: 41467_2022_34276_MOESM15_ESM.xlsx-Fig_3a-K562-Unnamed_0

Paper: PMC9637178
